Source: Rummagene, which extracts columns of genes from supplementary tables. Genes are given as human symbols even where the study used another organism, and not in the table's order.

Genes (6): CBX2 CBX4 CBX5 CBX7 CBX8 CDYL2
Column: v1.xml-Table_1-Reader_Protein

Paper: PMC6586500
